Gene lists read by software from the paper's tables and supplementary files (Rummagene). Names were converted to human gene symbols, whatever the organism studied; row order is not kept.

Genes (32): ATF4, ENDOG, MRPL40, LTAP1, RILP, MRPL43, ARL6IP4, EMC6, GADD45GIP1, BLVRB, RAB5IF, MRPL12, MRPL9, MRPS34, NEURL2, FXYD1, BCL7C, PHB2, MMAB, CKM, TMEM134, SNU13, COX6A2, MCRIP2, MACROD1, URM1, PSMA6, METTL26, AURKAIP1, POP7, MZT2B, TIMM50
Column: aging-12-102653-s004..xlsx-M28-HGNC_gene_symbol; aging-12-102653-s004..xlsx-M28-Corresponding_approved_gene_symbol; aging-12-102653-s004..xlsx-M28-Associated_HGNC_ID; aging-12-102653-s004..xlsx-M28-Associated_Ensembl_ID
Caption: muscle (Figure 1). Lists of all genes comprising each module can be viewed in **Supplementary Table 1**

Genes (60): FECH, PAIP2B, PEBP1, ARIH2, GCDH, SLC41A1, SDHA, RASL10B, TRUB2, ACAD8, ACAA1, ACAA2, MAOB, ACOT1, DHTKD1, ACOT2, CCDC141, NFS1, IARS2, EARS2, COQ7, RCC1L, IVD, PLA2G12A, ACADS, ACSF2, SIRT3, ALDH2, ULK2, ACADSB, VWA8, ECH1, ALDH6A1, DCUN1D2, HSD17B4, PNPO, DGLUCY, ERAL1, TARS3, PATJ, DCAF11, ALDH5A1, PDHA2, CRAT, PEX19, TUBGCP5, TMEM143, HADHA, LARS2, CFAP126, MFN2, SYNJ2BP, GPD1L, OPLAH, ACADVL, HSDL2, PCCB, NNT, MRPS27, OPA1
Column: aging-12-102653-s004..xlsx-M29-HGNC_gene_symbol; aging-12-102653-s004..xlsx-M29-Corresponding_approved_gene_symbol; aging-12-102653-s004..xlsx-M29-Associated_HGNC_ID; aging-12-102653-s004..xlsx-M29-Associated_Ensembl_ID
Caption: muscle (Figure 1). Lists of all genes comprising each module can be viewed in **Supplementary Table 1**

Genes (153): MRPS26, ATP5F1D, AKIP1, IDH3B, ECI1, PDRG1, HMGCL, MUL1, PRKAG1, ZNF771, POLD4, RASL12, PCBP4, EIPR1, RASD2, TRAPPC2L, NUDT22, CCDC69, TMEM101, MRPL55, CTSH, RPP14, MRPS16, PARVB, CDPF1, MROH8, TEX264, MSL3, LACTB, PMVK, SLC25A51, MIPEP, CHLSN, ECSIT, GRK6, BABAM1, MPND, TMEM203, MAP1LC3A, ATG4A, HSD11B1L, RTCA, PRDM4, FUZ, RP9, DNAJC4, MDH2, REX1BD, SLC25A38, KLF15, SPR, KYAT1, GRHPR, GALM, SIX2, TSPO, SIAE, PMEPA1, ESRRA, POLR3G, NECAB3, SERPINB6, RAB3A, DGCR6, PDE4A, MED10, IFT27, C3orf18, MAF1, BCL2L12, ISY1, OGFOD2, MRPL23, SLC33A2, MRPL37, GMPR2, METTL22, NAXE, TIMM22, LAGE3, PTGES2, SIRT2, POLR3GL, MLX, TIMM17B, NTMT1, MRPL2, ZC3HC1, THUMPD3, MRPS2, MPP1, MRM1, AMZ2, MAFB, SNRPC, OCIAD1, DGCR6L, DPM3, MRPL24, SSNA1, PPP1R7, WDR18, PGP, FAM78B, NIPAL3, C1orf50, SLC25A39, GLUD2, CENPV, SAT2, METTL25B, IDH2, HACL1, ZNF688, PCYT2, CIAO3, CLPP, ROGDI, MESP1, PPM1J, COX10, MRPL4, DMAC2, ABHD11, KLHDC3, NPRL2, C19orf38, RDH14, MBLAC1, FASTK, SLC47A1, CPTP, TMED1, BAK1, STX18, PLEKHJ1, BORCS8, COMMD9, FBXW10B, CUEDC2, C1QBP, NUDT16L1, FSD2, PRDX2, ELP6, DEXI, WDR77, MYPOP, ADIPOR1, NMNAT3, PLPP7, ZNF76, IDH3G
Column: aging-12-102653-s004..xlsx-M30-HGNC_gene_symbol; aging-12-102653-s004..xlsx-M30-Corresponding_approved_gene_symbol; aging-12-102653-s004..xlsx-M30-Associated_HGNC_ID; aging-12-102653-s004..xlsx-M30-Associated_Ensembl_ID
Caption: muscle (Figure 1). Lists of all genes comprising each module can be viewed in **Supplementary Table 1**

Genes (24): CYBA, CSF1R, FCER1G, UNC119, IFI30, CD4, C1QC, SMAP2, GALNT10, VSIG4, C1QA, F13A1, IL10RA, LARP6, CYBB, C1QB, CD14, CD163, ARPC1B, FOLR2, MS4A6A, ARHGAP45, TYROBP, MGAT1
Column: aging-12-102653-s004..xlsx-M31-HGNC_gene_symbol; aging-12-102653-s004..xlsx-M31-Corresponding_approved_gene_symbol; aging-12-102653-s004..xlsx-M31-Associated_HGNC_ID; aging-12-102653-s004..xlsx-M31-Associated_Ensembl_ID
Caption: muscle (Figure 1). Lists of all genes comprising each module can be viewed in **Supplementary Table 1**

Genes (63): L3MBTL2, PHF12, SNAPC4, DSTYK, NCOA2, KDM3B, MCM5, SYVN1, APC, SCAP, XRCC1, ZNF646, FAM193A, TRRAP, AP4M1, TMEM175, SBNO1, FBXO42, ZSWIM8, ZNF142, RPUSD2, SMCR8, TNPO2, ZNF384, ATXN2, CHD8, VRK3, ACACB, TBC1D13, IRF2BPL, ZNF629, MPV17L, EIF4ENIF1, PGAP4, KRI1, NUMA1, LRP6, TJAP1, TGFBRAP1, TMEM115, COG8, DHX57, ARID1A, NSD1, RAI1, FBXO11, GON4L, TM9SF4, VARS2, ZNF747, SMARCC2, VPS52, TUT1, SCAMP4, ZBTB4, AP2A2, THRAP3, CLSTN1, GATAD2B, SMPD4, CHAMP1, CNOT3, NUP214
Column: aging-12-102653-s004..xlsx-M32-HGNC_gene_symbol; aging-12-102653-s004..xlsx-M32-Corresponding_approved_gene_symbol
Caption: muscle (Figure 1). Lists of all genes comprising each module can be viewed in **Supplementary Table 1**

Genes (64): RPUSD2, ZBTB4, ZNF384, GATAD2B, FBXO42, IRF2BPL, SCAP, ZNF747, ARID1A, SMARCC2, ATXN2, VRK3, SMCR8, DSTYK, ZNF629, TGFBRAP1, CHAMP1, EIF4ENIF1, LRP6, SNAPC4, CHD8, FAM193A, NUMA1, TUT1, TRRAP, AP4M1, NCOA2, ZSWIM8, TNPO2, MPV17L, XRCC1, NAA80, TMEM175, L3MBTL2, KDM3B, TBC1D13, PHF12, VARS2, THRAP3, VPS52, SYVN1, SCAMP4, ZNF646, SMPD4, TMEM115, TM9SF4, APC, TJAP1, DHX57, COG8, CNOT3, RAI1, GON4L, NUP214, KRI1, ACACB, MCM5, NSD1, CLSTN1, ZNF142, PGAP4, FBXO11, SBNO1, AP2A2
Column: aging-12-102653-s004..xlsx-M32-Associated_HGNC_ID; aging-12-102653-s004..xlsx-M32-Associated_Ensembl_ID
Caption: muscle (Figure 1). Lists of all genes comprising each module can be viewed in **Supplementary Table 1**

Genes (32): TMEM219, ERCC1, DYNLRB1, UROS, EIF3L, POLE4, CHMP2A, ELOF1, YBX3, GALK1, BTF3, GABARAP, PFDN6, EEF1B2, IGBP1, NHP2, RPL8, HEBP2, EIF3H, RPL13, CIAO2B, UBXN1, PSMD13, EEF1D, CRLS1, MTCH2, DCTN3, RPLP0, RPL4, TRIR, YBX1, DIABLO
Column: aging-12-102653-s004..xlsx-M33-HGNC_gene_symbol; aging-12-102653-s004..xlsx-M33-Corresponding_approved_gene_symbol; aging-12-102653-s004..xlsx-M33-Associated_HGNC_ID; aging-12-102653-s004..xlsx-M33-Associated_Ensembl_ID
Caption: muscle (Figure 1). Lists of all genes comprising each module can be viewed in **Supplementary Table 1**

Genes (105): TM2D2, PRP4K, CWC22, ERO1B, NELFCD, PRKAA1, MKLN1, SF3B1, DOP1A, ZNF527, PIBF1, KHDC4, SON, LYSMD3, CAPZA1, WDR75, MTERF2, RNFT1, ZNF782, MAP2, CCNL1, ZNF644, NRF1, DDX17, FAM91A1, KATNBL1, SENP5, RPE, OGT, USP45, PAFAH1B2, PRRC2B, SCAF11, SLC25A27, CPSF6, CCAR1, RSBN1, BEST3, PRPF38B, AHI1, CALM2, FANCC, XRN1, MYL5, FBXO22, OCRL, ZNF343, PTAR1, SNAP23, TDG, YTHDC2, EDEM3, ABHD3, CCNT1, IKZF5, TRA2A, DNAJC27, POGK, ZNF283, PAXBP1, ARID2, ZRANB2, HNRNPA3, ZNF189, TPD52, EPM2AIP1, SRSF5, ZDHHC17, ZNF548, RPGR, RGS10, RNF146, OGFRL1, IGF1R, U2SURP, SRSF4, LEMD3, TMEM168, PRTG, DIS3, TTBK2, KLHL42, ICA1L, G2E3, RIC1, INPP1, PDE8A, EGF, AHCYL1, SCML1, ZNF587B, ZNF587, UBE2K, TRMT11, GPM6B, CWF19L1, SLC35D1, HCFC2, BIRC3, ABCA5, PLCXD1, RBM39, ODR4, PNN, DICER1
Column: aging-12-102653-s004..xlsx-M34-HGNC_gene_symbol; aging-12-102653-s004..xlsx-M34-Corresponding_approved_gene_symbol; aging-12-102653-s004..xlsx-M34-Associated_HGNC_ID
Caption: muscle (Figure 1). Lists of all genes comprising each module can be viewed in **Supplementary Table 1**

Genes (104): ZNF283, PNN, TDG, TMEM168, MAP2, KATNBL1, NELFCD, DDX17, MTERF2, DIS3, BEST3, OCRL, FAM91A1, POGK, PRTG, RPE, CCNL1, EDEM3, USP45, ARID2, BIRC3, ZDHHC17, SLC25A27, UBE2K, EPM2AIP1, INPP1, RSBN1, U2SURP, ZNF587B, TM2D2, LYSMD3, CCAR1, RPGR, RGS10, ZNF548, SRSF5, CAPZA1, ODR4, CPSF6, SLC35D1, ZNF189, SON, KHDC4, ERO1B, G2E3, CWC22, RNF146, HNRNPA3, PRKAA1, DOP1A, IKZF5, MKLN1, DNAJC27, PTAR1, PAXBP1, SCAF11, PRPF38B, WDR75, DICER1, SF3B1, OGT, PAFAH1B2, FANCC, ZNF782, SCML1, IGF1R, PIBF1, ABCA5, SNAP23, EGF, RIC1, AHCYL1, NRF1, HCFC2, CWF19L1, ICA1L, KLHL42, PLCXD1, SRSF4, RNFT1, ZNF343, ABHD3, GPM6B, LEMD3, PDE8A, CCNT1, AHI1, ZNF527, TRA2A, ZNF587, CALM2, ZRANB2, OGFRL1, YTHDC2, PRP4K, ZNF644, TRMT11, SENP5, TPD52, MYL5, TTBK2, RBM39, FBXO22, XRN1
Column: aging-12-102653-s004..xlsx-M34-Associated_Ensembl_ID
Caption: muscle (Figure 1). Lists of all genes comprising each module can be viewed in **Supplementary Table 1**

Genes (66): GRSF1, SLC25A46, ENSA, HOXC10, TPM2, RPL3L, URI1, ABCB7, C22orf39, AFG3L2, EIF1, DMAC2L, RPRD1A, PARL, BTBD1, DUSP28, CEP63, GKAP1, UBE2D4, MYLK2, RAVER2, AKR1B1, SLC7A2, ADSS1, PRKRA, GAMT, COMMD7, UBE2F, SLC16A3, TAPT1, PPP2R3A, NMNAT1, ST3GAL3, MRM3, CEBPG, MRPS10, USP39, LIN7B, DDX1, FKBP5, TMEM266, EI24, MOCS2, PAIP1, HBS1L, TMEM184C, OPTN, PYGM, GMPR, KLHDC2, TMEM52, RWDD4, RNF11, PPP1R2, PPP3CB, TRIP10, MSRB3, PPP1R2B, USP25, PRDX6, STAU2, MIOS, SMIM13, RHOQ, FXN, AIMP2
Column: aging-12-102653-s004..xlsx-M35-HGNC_gene_symbol; aging-12-102653-s004..xlsx-M35-Corresponding_approved_gene_symbol; aging-12-102653-s004..xlsx-M35-Associated_HGNC_ID; aging-12-102653-s004..xlsx-M35-Associated_Ensembl_ID
Caption: muscle (Figure 1). Lists of all genes comprising each module can be viewed in **Supplementary Table 1**

Genes (82): ACOT11, TPM3, UBE2T, HSPB6, LDAF1, USP18, PLIN5, PDLIM2, EXTL1, CYP2J2, IL17D, IFNGR2, EXOSC7, MYOZ2, SWI5, INPP5J, QTGAL, ANKRD16, MYL3, HADHB, MYH7, PPFIA3, LRP1B, MYLK3, TNNC1, MYL2, ZNF652, GPT2, PLN, RGS3, AQP7, PFKFB2, MYH6, COQ8A, MTHFD2L, DCXR, COLGALT2, CYTH1, AZI2, TWF2, PDP2, ACSS2, ANKRD2, GNG7, GSDMC, MYH7B, TNNI1, GPT, LGR5, ATP2A2, TMEM120A, XPO4, ECHS1, BICC1, LDHB, ACOX2, TCAP, TNNI3, MTAP, ACSS1, RTL8C, SCN2B, CTSF, C12orf75, OXCT1, SIM2, ALDH7A1, SLC1A3, OSGIN2, TST, EVL, TECRL, EPHX2, DESI1, ALPK2, TNNT1, PDLIM1, RSPO3, KLHDC8B, MYL6B, CYB5R1, DPYSL3
Column: aging-12-102653-s004..xlsx-M36-HGNC_gene_symbol; aging-12-102653-s004..xlsx-M36-Corresponding_approved_gene_symbol; aging-12-102653-s004..xlsx-M36-Associated_HGNC_ID; aging-12-102653-s004..xlsx-M36-Associated_Ensembl_ID
Caption: muscle (Figure 1). Lists of all genes comprising each module can be viewed in **Supplementary Table 1**

Genes (41): ATG4B, HYOU1, SLC37A1, SUN2, GNA12, NFKB2, ARHGDIA, TRIM62, RELB, PLEKHM1, POR, NEU1, KLF16, RHOG, KSR1, CTNNA1, ZNF274, TFE3, HMGXB3, ANGPTL4, RAVER1, PREPL, AAK1, BRI3, SCAF4, STAT3, ZNFX1, TMEM184B, RIOX1, ZYX, EWSR1, GIT1, ITGA7, ZMIZ2, CES2, RANGAP1, LMNA, LTBR, CTSB, BSDC1, SBNO2
Column: aging-12-102653-s004..xlsx-M37-HGNC_gene_symbol; aging-12-102653-s004..xlsx-M37-Corresponding_approved_gene_symbol; aging-12-102653-s004..xlsx-M37-Associated_HGNC_ID; aging-12-102653-s004..xlsx-M37-Associated_Ensembl_ID
Caption: muscle (Figure 1). Lists of all genes comprising each module can be viewed in **Supplementary Table 1**

Genes (67): CES1, PTPRF, ADGRL1, NR2F2, CPM, TYRO3, GPAM, EHBP1, LIPE, SEMA3B, ITGB4, ID4, MGST1, TTC7A, SCD, DGAT2, MCAM, CABLES1, BAG5, TSKU, C2CD2, RARRES2, ADAT1, WTIP, SCRN2, FABP4, APMAP, CLMP, SFRP1, MMD, PDE1B, PLXNA4, NTRK2, PLIN1, MBNL3, THRSP, RETSAT, AOC3, CDO1, GRK3, BOK, WDSUB1, ADIPOQ, AFF3, DOCK11, SLIT3, ADH1B, TBC1D16, GDPD5, TBC1D2B, AVPI1, PLXNB1, CD81, PRKAR2B, AIFM2, RTN3, SYNE3, LRP5, ALDOC, RASD1, CLU, SOD3, SLC1A5, FASN, PYGL, TM7SF2, ACVR1C
Column: aging-12-102653-s004..xlsx-M38-HGNC_gene_symbol; aging-12-102653-s004..xlsx-M38-Corresponding_approved_gene_symbol; aging-12-102653-s004..xlsx-M38-Associated_HGNC_ID; aging-12-102653-s004..xlsx-M38-Associated_Ensembl_ID
Caption: muscle (Figure 1). Lists of all genes comprising each module can be viewed in **Supplementary Table 1**

Genes (57): TMED9, SEC14L1, DUSP22, DCTN2, NME9, PHTF1, ZBTB42, ARPC4, VCF1, MGAT4B, CRELD2, SOD2, TMEM62, PSAP, DUSP23, SAE1, ZDHHC12, KDM1B, AGTRAP, KIF9, P4HTM, CTSD, TSPAN17, IRAK1, PGAP6, TEAD4, IL10RB, APOL2, RFX5, TRAF7, BRMS1, DPP3, RBM3, PLEKHA4, RPN1, MSANTD3, PCNX4, ICMT, PFN1, GMDS, KLHL18, SSX2IP, NELFE, GNPTAB, STK32C, ZNF277, DAGLB, P4HB, AVEN, TREX1, LMAN2, CANX, CHRNG, TNIP2, SLC22A4, B4GALNT1, PLP2
Column: aging-12-102653-s004..xlsx-M39-HGNC_gene_symbol; aging-12-102653-s004..xlsx-M39-Corresponding_approved_gene_symbol; aging-12-102653-s004..xlsx-M39-Associated_HGNC_ID
Caption: muscle (Figure 1). Lists of all genes comprising each module can be viewed in **Supplementary Table 1**

Genes (56): P4HTM, DCTN2, CHRNG, ICMT, TREX1, IRAK1, MGAT4B, NME9, GNPTAB, PFN1, RFX5, ZBTB42, VCF1, PLEKHA4, SLC22A4, PLP2, B4GALNT1, ZDHHC12, LMAN2, RBM3, CRELD2, APOL2, ZNF277, KLHL18, CANX, GMDS, ARPC4, SEC14L1, PGAP6, TMED9, TRAF7, KDM1B, AGTRAP, NELFE, PHTF1, BRMS1, MSANTD3, IL10RB, KIF9, TMEM62, SSX2IP, TNIP2, TEAD4, CTSD, TSPAN17, AVEN, DUSP22, PCNX4, STK32C, RPN1, DPP3, DAGLB, P4HB, DUSP23, PSAP, SAE1
Column: aging-12-102653-s004..xlsx-M39-Associated_Ensembl_ID
Caption: muscle (Figure 1). Lists of all genes comprising each module can be viewed in **Supplementary Table 1**

Genes (295): SNRPE, INTS12, LAMTOR3, HDAC8, COA6, RYK, NUDT2, CISD2, CNPY2, ABT1, SKA2, PIP4P2, DPCD, GSKIP, RPS15A, PRMT9, FRG1, RPS11, RPL39L, DDX50, ABHD13, MRPS18C, UBA52, RPS16, S100A1, TMEM183A, RABGGTB, COX17, NT5DC1, DUSP12, YPEL5, UBE2E1, C12orf57, RPL37, RPL21, MT1E, SEC61B, AIP, ECT2, RPL7, C14orf119, RPL35A, MPDU1, UBL5, RPL39, SF3B6, UBE2NL, AUP1, BNIP1, RTRAF, SKP1, NAA20, RPL38, TMEM106C, BUB3, METTL6, KNSTRN, POP4, SUV39H2, HYCC1, RPS3A, EMC7, POLR1H, RPLP2, RPS21, PFDN5, RPS19, ILKAP, RPL32, CHTOP, RPS6, MMADHC, BLOC1S1, RPL17, RPL11, S100A13, RPL36AL, NAA38, RPL23A, RNF181, EXOSC9, RPS20, PIGH, PDCD5, RPL31, RPS28, RPS24, CD82, RPS17, RPS13, ANKRD65, CAMLG, TMEM59, ARL6IP5, UTP11, SUGT1, EIF3E, CNIH1, RPL29, RPL14, CFDP1, RPL35, ZNF354A, SS18L2, TIMM9, FAU, SEC11A, PHF5A, SUMO2, UXT, CNIH4, RBFA, ZFAND1, RBP1, ATP6V1G1, MRLN, REEP5, HMGN4, HSPB3, NAE1, RFC3, RABEPK, RPL34, TSTD1, KRTCAP2, TADA1, RAB9B, RSL24D1, ZFP1, CDK7, RPL5, MRRF, PIN4, CPVL, RPS27A, RPL23, CCT8, RPL6, SPCS2, EDF1, OST4, MAGOH, ATP2C1, PDZD11, NOL11, TPT1, MRPS21, RPS4Y1, GEMIN2, RPS23, SUMO1, TMEM258, PRPF40A, PDCD2, ZNF17, LGALS1, ERH, TMEM256, GPX1, EXOC5, LSM6, NGDN, PSENEN, RBM34, INO80C, FNTA, LSM3, SAP30BP, ZNG1B, RPL41, PIGU, APOBEC2, CSE1L, PSMA4, H3-3A, C18orf21, MRPL54, EIF3M, AFAP1L1, RAP1A, TMEM147, XRRA1, RPS27L, COPS2, SRP14, RPL27, TOMM5, BID, COMMD2, NSA2, CYB5R4, DERA, BRK1, ADPRM, POMP, HMGB1, RPL24, CCDC107, RPS14, CTSL, SKIC3, TBCA, RPS29, DCTN5, LAMP2, RPL22, SPCS1, TATDN1, TMEM205, PPP1R14B, SEC11C, CTXN3, PSMA2, LIPT1, RPL30, RPS26, ANP32E, VPS29, GSTT2B, RPS27, EIF4A2, RAMAC, PRPF18, UBXN8, PSMB1, RPL15, RPS18, TCEAL1, RPS25, MED21, SNRPG, MLF1, FAM229B, DCTN6, RPS3, KPTN, ARL2BP, SNRPD2, FAM228B, MRPL42, RPL9, CIAPIN1, PSMA3, ZMYM5, RAB14, RANBP1, PSMA5, ZNF256, C2orf42, COMMD6, SELENOH, RAB9A, CREG1, GLRX, PSMB4, CCDC18, ATP5MC2, RPLP1, CFAP20, RIOK2, TOMM6, TYW3, SRP54, RPL26, RPL37A, RPL36, ZNF22, OSBPL3, TOMM7, EMC3, RBM23, NUDT1, CZIB, GPAT2, RPAIN, UFC1, TXNDC9, PRPF38A, HAUS1, ATP23, RPS10, GLRX3, ALG5, MEAF6, RPS12, HSBP1, POLR2J3, RPS7, H2AZ1, POLR2I, PSMG2, ARLN, BLOC1S2, ZNF138, RPL27A
Column: aging-12-102653-s004..xlsx-M40-HGNC_gene_symbol
Caption: muscle (Figure 1). Lists of all genes comprising each module can be viewed in **Supplementary Table 1**

Genes (297): ZNF22, SNRPG, RPLP2, SKIC3, UBE2E1, RBM34, RPS10, PDZD11, MRPS18C, H3-3A, ZFP1, H2AZ1, S100A1, PDCD5, COX17, CCDC107, RPL7, RPS20, RPS17, FAM228B, RPL29, SPCS1, PSMB1, PRPF40A, RPL36AL, BUB3, MAGOH, CCT8, ZNF354A, METTL6, RPS23, RPL37, RPL26, UBL5, RPS13, ATP2C1, INO80C, CFAP20, AUP1, PDCD2, EMC3, ZNF138, RPS15A, UBXN8, SUV39H2, MRLN, RPS28, RTRAF, EDF1, RPL35A, RPS25, VPS29, PIN4, NAA20, RBFA, ANP32E, RPL35, ARL6IP5, KRTCAP2, HYCC1, NAA38, RNF181, PSMA3, NOL11, CFDP1, PIP4P2, RPL22, PSENEN, RPL32, RPL24, RPL23A, HAUS1, LSM3, ALG5, RPL17, RABEPK, ERH, NAE1, PFDN5, SKP1, TSTD1, EXOSC9, PSMG2, BLOC1S1, ZNG1B, TMEM258, GPX1, LSM6, RYK, RAB14, RANBP1, RPL39, ATP23, GLRX, C18orf21, POLR1H, HSPB3, BNIP1, RPL37A, NT5DC1, AIP, PIGU, DPCD, SAP30BP, RPL38, UBE2NL, HMGB1, MMADHC, C2orf42, GPAT2, RPS29, SUGT1, TOMM5, ARL2BP, DUSP12, EIF3M, TATDN1, RPAIN, RPL27, CAMLG, SKA2, RPL31, NSA2, PRPF18, RPS14, HDAC8, CTSL, RPS16, TPT1, GLRX3, SUMO1, POP4, RPL41, RPS27L, RPL5, ATP6V1G1, PRMT9, RPS27A, RBM23, CREG1, SPCS2, RPS4Y1, COMMD6, UBA52, RAB9A, NUDT1, NUDT2, RPL36, LAMP2, MRPS21, MT1E, ECT2, CD82, PPP1R14B, XRRA1, ABT1, PRPF38A, SEC11A, CNIH1, COA6, RABGGTB, DERA, CTXN3, SEC61B, RPS27, LGALS1, YPEL5, TMEM59, CNPY2, COMMD2, RPL6, FAM229B, KNSTRN, KPTN, TMEM106C, EXOC5, MRPL42, SS18L2, RPLP1, RAMAC, RPL9, NGDN, HMGN4, RIOK2, EIF3E, REEP5, S100A13, RAP1A, SEM1, ARLN, TMEM147, RPS3, RPS11, BID, PSMA2, CYB5R4, SEC11C, CISD2, RPL14, RBP1, BLOC1S2, CPVL, POMP, DCTN6, OST4, TYW3, AFAP1L1, RPL23, TBCA, PSMB4, C14orf119, ATP5MC2, ZMYM5, COPS2, RPS21, RPS26, SNRPD2, SELENOH, RPS3A, RAB9B, TADA1, MEAF6, LAMTOR3, ZNF256, CHTOP, CSE1L, ADPRM, MED21, SRP54, ANKRD65, PSMA5, RPS24, TRAPPC2B, TOMM7, FRG1, PHF5A, SNRPE, DCTN5, EMC7, RPL34, POLR2J3, ABHD13, SUMO2, TIMM9, ZNF17, RPS18, MLF1, RPL27A, RPL39L, RPS7, LIPT1, APOBEC2, RFC3, TCEAL1, RPL11, TMEM183A, EIF4A2, RPS12, PIGH, CDK7, CNIH4, RPL15, INTS12, TMEM256, BRK1, RSL24D1, GSTT2B, POLR2I, CIAPIN1, RPL30, PSMA4, MRRF, UTP11, RPS19, CCDC18, ZFAND1, C12orf57, FAU, GSKIP, GEMIN2, OSBPL3, TMEM205, DDX50, RPL21, CZIB, MRPL54, CENPX, ILKAP, UFC1, RPS6, TOMM6, SRP14, HSBP1, UXT, FNTA, MPDU1, TXNDC9
Column: aging-12-102653-s004..xlsx-M40-Corresponding_approved_gene_symbol
Caption: muscle (Figure 1). Lists of all genes comprising each module can be viewed in **Supplementary Table 1**

Genes (299): COA6, RAB9B, LSM6, RPL41, ZNG1C, CNIH1, RPL6, PHF5A, RBP1, FAU, KRTCAP2, ATP23, RPL23A, RPL32, BID, SUMO2, RPL21, TXNDC9, RBFA, INO80C, RPS6, FAM228B, LAMP2, HSPB3, RPL39L, CREG1, RPS3A, XRRA1, FAM229B, CTSL, HSBP1, CSE1L, EIF4A2, MAGOH, NAA20, RPS13, EMC7, GLRX3, PIGH, RPL22, RPL34, RPL29, RPS23, EIF3E, ARL2BP, POMP, ANP32E, ARL6IP5, RPS11, RPS16, RABEPK, PALS2, DPCD, ZFP1, PIP4P2, ABT1, ZMYM5, NSA2, PSMA4, RPL24, TSTD1, SEC11A, RPL36AL, COPS2, RNF181, LAMTOR3, SS18L2, CFAP20, NT5DC1, CIAPIN1, CHTOP, RPL11, NUDT1, HYCC1, RAB9A, C14orf119, CD82, CNIH4, MRRF, COMMD2, SEC61B, ZNG1B, EXOC5, ERH, UBXN8, TMEM205, TMEM147, CPVL, TMEM59, GSKIP, RPL31, SKA2, RPS24, DCTN5, BLOC1S1, UFC1, RPS15A, RPS10, TOMM6, RPL36, MT1E, PSMA2, RPS4Y1, CENPX, BLOC1S2, UBE2NL, PRMT9, UBE2E1, PSMA5, RPLP2, SPCS1, CFDP1, RPL27, OSBPL3, RPS19, RPL7, EMC3, PRPF40A, PSMA3, CZIB, SEC11C, RPL35A, RIOK2, RPS20, YPEL5, OST4, CISD2, RPS27A, RPL23, RPAIN, CCDC18, HDAC8, CAMLG, UBL5, MRPL42, RYK, MEAF6, RPL9, GSTT2B, RPL37A, EDF1, SAP30BP, RPS3, SNRPG, PDZD11, RPS7, REEP5, C2orf42, H3-3A, HMGB1, APOBEC2, RPL27A, SRP54, TMEM106C, RAMAC, ZNF22, MRPL54, TCEAL1, RPS25, RPL35, MRPS18C, SKP1, MMADHC, TMEM256, H2AZ1, RPS27, RPL39, HMGN4, EIF3M, FRG1, TMEM258, FNTA, AFAP1L1, TOMM7, ATP6V1G1, SUV39H2, S100A13, DERA, POLR2I, TRAPPC2B, S100A1, RAB14, RPL15, NUDT2, RAP1A, TADA1, RPL38, ABHD13, TOMM5, ANKRD65, PDCD2, ZNF138, RPS21, PIGU, PFDN5, RPL37, RPL14, RANBP1, PDCD5, SUMO1, ZNF17, GPAT2, RFC3, CYB5R4, RPS18, NAA38, RPS29, POP4, RBM34, SELENOH, RSL24D1, UTP11, C12orf57, BUB3, SEM1, DUSP12, UXT, UBA52, BRK1, RPL26, TYW3, NAE1, AUP1, MRPS21, PIN4, RPLP1, PSMB4, VPS29, ZFAND1, PRPF18, RABGGTB, ECT2, ALG5, BNIP1, GLRX, KNSTRN, RPS14, EXOSC9, TIMM9, GPX1, POLR2J3, LIPT1, MPDU1, COX17, CDK7, PSMG2, PSENEN, PPP1R14B, AIP, POLR1H, PRPF38A, NOL11, ILKAP, LGALS1, SRP14, RPS26, RPL5, TPT1, LSM3, RPL17, TATDN1, ARLN, DDX50, CTXN3, SUGT1, ATP5MC2, RBM23, RPS17, MLF1, INTS12, MRLN, ZNF256, RPS12, COMMD6, SNRPD2, HAUS1, MED21, PSMB1, TBCA, C18orf21, TMEM183A, SPCS2, RPL30, ADPRM, GEMIN2, RPS28, SKIC3, METTL6, CNPY2, KPTN, ATP2C1, SNRPE, CCT8, DCTN6, CCDC107, RTRAF, RPS27L, ZNF354A, NGDN
Column: aging-12-102653-s004..xlsx-M40-Associated_HGNC_ID
Caption: muscle (Figure 1). Lists of all genes comprising each module can be viewed in **Supplementary Table 1**

Genes (298): PHF5A, TPT1, UXT, RPL24, RTRAF, RPL5, RNF181, PSMA3, EIF3M, H3-3A, COMMD2, LGALS1, RPS27, LSM3, SEC11A, SKP1, BID, RPL15, SEC11C, LSM6, EIF4A2, MT1E, TMEM183A, SPCS2, SRP14, PIGU, DPCD, GEMIN2, GSKIP, ZNG1B, EIF3E, POLR1H, RAMAC, UBE2NL, RPS11, DCTN5, HSPB3, DDX50, CYB5R4, RAB14, ZNF354A, RPS3, TBCA, TOMM6, RBM23, CD82, RBM34, HYCC1, RPL36, RPS10, BLOC1S1, RPS20, RPS27L, KRTCAP2, PSMA5, UBXN8, TOMM7, RPL37, GLRX3, NGDN, TCEAL1, RPL30, COPS2, KNSTRN, COMMD6, RAB9A, MRPS18C, TMEM106C, CNIH4, MAGOH, FAM229B, RPS21, VPS29, RPL41, ADPRM, TMEM147, RPS15A, RANBP1, FAM228B, OST4, SKIC3, FAU, MMADHC, TRAPPC2B, SKA2, CAMLG, CCDC18, MRRF, ERH, MPDU1, TMEM256, RIOK2, RPS26, MRLN, S100A13, PSMB1, ZNF22, RPL31, COA6, UTP11, RPS4Y1, LAMTOR3, HMGN4, RPL22, RAP1A, RFC3, CDK7, RPS23, ZNF138, TSTD1, RPS27A, SEC61B, C12orf57, MEAF6, RPS19, RPS12, MRPL42, HAUS1, LIPT1, RPL39, NSA2, RPL14, ANKRD65, RPL39L, RPL17, ARLN, BNIP1, SELENOH, C14orf119, SPCS1, PRMT9, ABT1, COX17, SRP54, RPL36AL, TIMM9, CENPX, NAA20, GPX1, MED21, CNIH1, RPS3A, RPL32, ATP23, TMEM59, RPS6, H2AZ1, RPS18, PPP1R14B, RPS7, RPL21, INO80C, CREG1, CISD2, ABHD13, PALS2, EDF1, FRG1, ILKAP, RPLP1, PFDN5, RPLP2, GLRX, RPL37A, BUB3, RPL29, METTL6, RPS25, TOMM5, PIP4P2, MRPS21, PSMA2, RYK, LAMP2, RPL26, RPL27, ZFAND1, YPEL5, REEP5, PSMB4, MLF1, SS18L2, RPAIN, RPL27A, SNRPD2, ARL2BP, ANP32E, RPL35A, PRPF38A, EMC3, UFC1, RABGGTB, EXOSC9, PSENEN, PSMG2, CTXN3, CSE1L, TYW3, RPS13, MRPL54, TADA1, CCT8, NAE1, NUDT2, PDCD5, RBFA, RPL6, C2orf42, NAA38, UBL5, XRRA1, TMEM205, DERA, DCTN6, DUSP12, PDZD11, C18orf21, PIGH, PRPF40A, SNRPG, UBA52, SAP30BP, RPS29, BRK1, PIN4, HSBP1, RPL9, ATP6V1G1, CIAPIN1, SUMO1, CFDP1, RPL23A, NT5DC1, FNTA, SUMO2, RAB9B, RPL7, AIP, AFAP1L1, ATP5MC2, CCDC107, RPL38, CFAP20, CPVL, CNPY2, RPL35, RPL23, BLOC1S2, EMC7, TATDN1, GSTT2B, PSMA4, RPS17, ZNF256, ATP2C1, HDAC8, POMP, AUP1, SUGT1, PDCD2, SEM1, PRPF18, ARL6IP5, ZNG1C, HMGB1, CZIB, ZMYM5, ZFP1, POLR2I, RPS28, RPS24, NOL11, RSL24D1, SNRPE, RABEPK, RBP1, CHTOP, NUDT1, APOBEC2, UBE2E1, GPAT2, POP4, INTS12, EXOC5, ECT2, OSBPL3, TXNDC9, SUV39H2, RPS14, S100A1, RPL34, RPL11, CTSL, TMEM258, RPS16, ALG5, ZNF17, KPTN
Column: aging-12-102653-s004..xlsx-M40-Associated_Ensembl_ID
Caption: muscle (Figure 1). Lists of all genes comprising each module can be viewed in **Supplementary Table 1**

Genes (634): EHMT1, NAF1, PRCC, SLAIN1, ZNF543, PKP2, GRAMD4, ZC3H4, TMEM192, KLHDC4, DDX23, PPFIA1, EDC4, BACE1, EFCAB7, GID8, MAP4, ZNF335, TECPR2, NFRKB, TSPOAP1, SKIC2, LRP10, SF3A2, DHX36, NOP9, CACUL1, ZNF609, FTO, RC3H2, PIP5K1C, NELFA, LRRC14, KAT5, ABCC1, INTS3, BICRA, CLASP1, KCNQ5, NT5C2, NACC2, YY1AP1, HR, EMC1, PBX3, PELP1, WDR20, PARD3, PDE4B, CELSR2, CCDC9, TRIM24, PHRF1, EIF4G1, SSH2, DDX20, ZNF319, UNK, MAST3, FIP1L1, DDX56, NOL6, ATP9B, RADX, NONO, CC2D1B, NFIC, UBQLN4, AP2B1, PYGO1, ZNF517, NCOR2, SMARCD1, AATF, LINGO4, SMG6, IGF2R, AGAP1, VPS39, ABL1, PRMT7, LMO7, ACSF3, UBAP2, USP22, TMEM237, KLHL26, YTHDF2, TRIM8, PDGFC, CASZ1, PRX, YLPM1, SRCAP, NSDHL, PDPK1, GLG1, PPP1R13B, RPRD1B, POLG, UBA1, ATRX, HDAC5, SAV1, INSR, DROSHA, HIRA, MED15, LAMB2, SNRNP200, UPF1, MCM7, SMARCA1, ORMDL3, SRRT, PHLPP1, TRAPPC9, ZFR, ANK3, GGA2, NEK4, POM121C, TTLL5, NPRL3, TLCD3B, C2CD2L, CEP89, SUPT6H, MACF1, TCOF1, CFAP61, SF3B2, NBR1, PHF2, RGP1, VPS53, KCTD1, PTPN11, CRTC2, ERN1, BTBD7, VPS18, GTF3C4, PCM1, TOP3A, ZNF385C, KMT2C, CIC, GDI1, SMAD4, VPS16, RPS6KA5, WAPL, RNF214, TSPYL2, SCN4A, IK, DACT1, LAMB3, DIAPH2, AGO4, NFATC1, PARM1, COPG1, NXN, DDX51, ACOX3, PHF20, ULK1, TMCC3, PRPF8, DERL1, RPTOR, SNRPA, TRMT1, CTIF, TBCC, TNKS, INTS5, RDH10, KHDRBS1, ZNF134, DHCR24, IGSF11, INTS1, SLC16A5, EPB41, BAHD1, ATAD2, ANP32B, ATN1, ZNF653, ADD1, PDZD8, BRD1, PUM1, ATE1, GSPT2, MSH3, TAL2, HUWE1, GTF2F1, LRCH4, SF3B3, LONRF2, DHX38, POPDC1, CLASRP, ASCC3, SCAF8, CNOT1, ZFYVE26, LIG1, UNC13C, DAG1, GLYR1, KPNA6, EIF2S3, KIFAP3, VPS37C, C6orf89, NEU3, DYNC1H1, FOXRED2, ZNF407, KHSRP, USO1, ZCCHC14, ATG13, GOLGA3, BIRC6, UBOX5, AP5B1, TBC1D20, H1-0, CERT1, DDX46, EPC2, FBXO10, ATG16L1, SORCS2, MTURN, DDI2, DCAF1, GIGYF2, MAPK1, MECP2, GMEB1, NCBP1, DCAF4, MLYCD, ZRANB3, ASH1L, OLFM1, FDXR, RGS12, NPAS2, ZMYND19, PDCD7, BRPF1, ATRN, DDX42, WDR7, KDELR1, KMT2B, USP11, ZFHX3, TMEM178B, ADNP, ZNF416, C14orf39, PHF13, MED12, FOXK1, TULP4, DLGAP4, EXOSC6, CLTCL1, KANSL1, MED25, TACC2, MSH2, SACS, MLLT6, SMC1A, BCAS3, RFX1, ANKRD34A, EPPK1, ZNF689, UBE4B, CLOCK, SUV39H1, KIAA0930, YPEL1, ACACA, AMDHD2, BAHCC1, ZFP41, HENMT1, XAB2, CCAR2, MTR, RMDN3, HNRNPL, FOSL2, TUBGCP2, PLEC, KAT6B, HNRNPD, ABCF1, KANK1, VPS13A, TMEM86B, OTULIN, ATP11A, GPAT4, MAN2C1, SART3, CASC3, GMPS, NUAK1, DIS3L2, CMTR1, MLIP, SYNPO2L, STIM1, RPS6KL1, PGM5, PLPPR2, GCN1, FAM168A, MORC4, RAE1, SIPA1L1, CCDC6, CNOT4, SLC35F6, C10orf71, BCL6, TGFB3, REPS1, PPIP5K1, RIPOR2, OTUD5, ARNT, PITPNA, HNRNPUL1, SNX29, CACNA2D2, WBP11, AHDC1, ZFAT, MAP1S, GTF3C2, SLC8A3, ALS2, PRPF6, ATP6V0A1, PEX26, RREB1, MRAS, RAB3GAP2, RIMS4, PHC1, USP20, WIZ, ATP6V1H, PEX6, VPS13D, VPS13C, ZXDB, GORASP1, GNL1, USP42, BLTP3A, N4BP1, ACAP3, HIVEP3, ZNF324, METTL16, SUN1, ZC3H18, NBEAL1, DMD, GTF2I, ATG2A, UBE2O, HSPA2, SUPT5H, MCM2, SF3B4, MTMR1, WNK1, KIAA1958, TMEM94, TIPIN, GNL3L, ZNF568, DHX16, SLC9A7, H1-10, TRIM28, TERF2, CAPN15, ZNF282, IFFO2, C14orf180, PPP1R10, VPS33A, TP53BP1, FBF1, KIAA0586, STXBP5, TMEM97, ZHX2, WAC, AKAP13, VPS72, PRRT4, ARFGAP2, PFAS, NCAPG2, GATD1, CRKL, MGRN1, PBX1, DAPK2, PBXIP1, PDS5A, EP400, LIG3, TAOK3, UBQLN2, GGA3, ZNF316, UCP2, RYR1, AARS1, SP4, ABRAXAS1, ZNF574, HIPK1, ZNF649, RAB23, ZNF777, SIM1, TUSC1, UBE2Z, ZDHHC14, CAMSAP1, BBC3, SLC1A4, OBSL1, LIMCH1, DPF2, U2AF2, MAGI2, MARK2, KDM4B, ZC3H7B, SYNM, TATDN2, PI4KA, TNS1, HP1BP3, AGBL1, SFSWAP, SF3A1, LOC102724159, CEP104, RBL2, NSD2, FBXO32, CMTM4, CDC42BPB, AKAP8L, NCOA1, PCNX1, STAT5A, BRPF3, USP34, FREM2, KLF10, HMGXB4, MRTFA, RADIL, TAF15, UGGT1, TTI1, TMX4, RCOR1, LRBA, TTN, PPP6R1, ANKRD54, MAVS, NUP62, CHPF, IGFBP5, POU6F1, TDRKH, HTT, FEZ2, CHRNA1, MARCHF6, PLIN4, AKAP6, BAZ1B, N4BP2, MYO1C, HDAC6, SAFB, ELAVL1, TAF3, VWA7, SKAP2, DOP1B, PPP1R12B, ZNF79, TRAPPC10, AP3D1, POLR1G, HNRNPLL, CRTC3, SP2, DHX9, E2F8, HABP4, ATP1A4, NUP93, SH3PXD2A, CPSF1, HMGB3, ZNF324B, COPA, NEB, FLVCR2, TRAF3IP2, MCM3AP, MAN2A1, NFIX, WASHC2C, CCDC61, CEP250, PNRC1, FAM174B, RELA, E4F1, ASPNAT, DCTN1, CEBPA, LTBP3, ICE1, ACVR1B, UCP3, TAF6, FARP2, SNX25, PACRGL, LPCAT3, ANKLE2, CUX1, FOXN3, PATZ1, IPO8, TPPP, P3H2, NEK6, PLCE1, TCAF1, NFATC2IP, FBXW8, ZKSCAN2, UBE2I, FNBP1, CDC5L, OBSCN, MORC2, MOB3A, YTHDC1, ILK, GOLM1, PRUNE1, C8orf58, RNF216, WDR46, SPTB, RANBP10, XRCC5, THADA, SLC22A3, CYB561A3, KAT7, HELZ, JMJD7, WDR81, SMARCC1, FBXL14, SVIL, SCAF1, STAG1, RBFOX1, PRRC2A, ACADL, IFT54, PRRX1, ZNF746, BCL9L, CSNK1E, GTF2IRD1, RNF111, MOB1B, ZNF711, ZMYND11, LARP1, RORC, AMBRA1, CDK5RAP2, TBCD, TYK2, DDB1, DNMT1, MATR3, UBE2E2, UVRAG, CHERP, USP6NL, SMG7, CHD4, ANKRD27, PWP2, SLTM, BICD1
Column: aging-12-102653-s004..xlsx-M41-HGNC_gene_symbol
Caption: muscle (Figure 1). Lists of all genes comprising each module can be viewed in **Supplementary Table 1**

Paper: PMC6977671 (part 6 of 10)
